Paper: PMC8235261
Gene lists read by software from the paper's tables and supplementary files (Rummagene). Names were converted to human gene symbols, whatever the organism studied; row order is not kept.

Column: cancers-13-03059.nxml--Mucin
Caption: Mucins are vital constituents of pancreatic tissues, and their expression patterns (**Table 1**)  Immunohistochemical expression of different mucins in pancreatic tissues [14,15]MUC1MUC2MUC3MUC4MUC5ACMUC6
Genes (5): MUC1, MUC2, MUC4, MUC5AC, MUC6
